Source: Rummagene, which extracts columns of genes from supplementary tables. Genes are given as human symbols even where the study used another organism, and not in the table's order.

Genes (37): ABCA7, NKPD1, APH1B, MS4A6E, MMRN1, CR1, HSD3B7, SPPL2C, TMEM175, GBA1, MCCC1, SHARPIN, TREM2, APOC4, BCAM, FBXL19, PPP1R37, HRNR, MCM7, MS4A6A, EPPK1, KANSL1, DOC2A, TREML2, PLCG2, ATP8B4, EXOC3L2, CBLC, PILRA, ABI3, POLR1G, GRIN3B, APOE, BCL3, ZNF225, USP6, ARHGAP27
Column: 40246_2025_898_MOESM2_ESM.xlsx-Table_8-Unnamed_5

Paper: PMC12859868
